Paper: PMC10594827
Gene lists read by software from the paper's tables and supplementary files (Rummagene). Names were converted to human gene symbols, whatever the organism studied; row order is not kept.

Column: 12953_2023_Article_222.nxml--Symbol
Caption: As shown in Table **3**  Differentially expressed proteins in TMT verified by PRMHSPB1PSMC5HSP90AB1PSMD8PSMD2NSFPSMD1PSMB6UGP2PSMB3HSP90AA1PSMA4PSMD12PSMA3ATP6V1D
Genes (15): PSMA4 HSP90AB1 PSMD2 PSMD8 PSMB3 HSPB1 NSF PSMB6 HSP90AA1 UGP2 PSMD12 ATP6V1D PSMA3 PSMD1 PSMC5

Column: 12953_2023_222_MOESM6_ESM.xls-string_interactions-Table_S5_The_interaction_score_used_in_String_for_network_construction; 12953_2023_222_MOESM6_ESM.xls-string_interactions-Unnamed_1
Caption: are interactions, the interaction score used in String for network construction in Additional file **6**  Additional file 6: Table S5. The interaction score used in String for network construction
Genes (25): PSMA3 ATP6V1A PSMB4 PSMC5 PSMC4 PSMB3 NSFL1C ATP6V1G1 NSF ATP6V1D PSMD12 PSMD2 PSMD14 PSMC3 HSP90AB1 DNAJC5 PSMD8 CANX ATP6V1E2 ATP6V1B2 PSMD13 DNAJB2 CRYAB HSP90AA1 PSMD1
